Source: Rummagene, which extracts columns of genes from supplementary tables. Genes are given as human symbols even where the study used another organism, and not in the table's order.

Genes (6): FLT3LG, IFNA2, IL13, IL4, IL5, IL9
Column: 41467_2022_34222_MOESM5_ESM.xlsx-Figure1cd-Marker

Genes (10): CCL5, CSF2, CSF3, IL13, IL22, IL4, IL5, IL9, TNF, VEGFA
Column: 41467_2022_34222_MOESM5_ESM.xlsx-Figure1ef-Marker

Genes (26): B3GAT1, CCR4, CCR7, CD14, CD19, CD27, CD28, CD33, CD38, CD4, CD40LG, CD69, CD86, CD8A, CXCR3, GPR15, IL10, IL17A, IL3RA, IL4, IL7R, IL9, LAG3, NCAM1, SELPLG, TNFRSF4
Column: 41467_2022_34222_MOESM3_ESM.xlsx-CyTOF_abs-Specificity
Caption: Mass cytometry studies were performed on PBMC samples at BL, week **1**  Supplementary Data 1

Paper: PMC9636180
